Paper: PMC11784843
Gene lists read by software from the paper's tables and supplementary files (Rummagene). Names were converted to human gene symbols, whatever the organism studied; row order is not kept.

Column: GLIA-73-657.nxml-TABLE_3-Key_target_to_modulate_LD_microglial_function
Genes (5): TREM2, PNPLA2, DGAT2, GRN, ACSL1
